Paper: PMC8049868
Gene lists read by software from the paper's tables and supplementary files (Rummagene). Names were converted to human gene symbols, whatever the organism studied; row order is not kept.

Column: 41388_2021_Article_1737.nxml--Gene_names
Caption: of prostate cancer. In particular, some ONR members (including RORγ, TR2, TR4, COUP-TFII, ERRα, DAX-**1**)  The expressions and characterized functions of orphan nuclear receptors in CRPCNR1F3NR2C2NR2E1NR3B1NR5A1NR5A2NR6A1
Genes (7): RORC, NR5A2, NR6A1, ESRRA, NR2E1, NR2C2, NR5A1
